Paper: PMC5637327
Gene lists read by software from the paper's tables and supplementary files (Rummagene). Names were converted to human gene symbols, whatever the organism studied; row order is not kept.

Column: 12863_2017_549_MOESM2_ESM.xlsx-Sheet1-Gene_name
Caption: levels of indole, androstenone, testosterone, estradiol and estrone sulphate [See Additional files 1 and **2**]  Summary of LogLikelihood test scores (LRT values) for all SNPs and compounds examined in Duroc. SNPs are presented with their IDs (rs# or 60 K ID), position on Sscrofa10.2, functional classes and their effect, amino acid change, SIFT prediction and LRT scores for skatole, indole, androstenone in fat and plasma, testosterone, estradiol and estrone sulphate. (XLSX 22 kb)
Genes (10): ADCY4 CARMIL3 CPNE6 CTSG DCAF11 GZMB NFATC4 NOVA1 RIPK3 STXBP6

Column: 12863_2017_549_MOESM1_ESM.xlsx-Ark1-Gene_name
Caption: association to levels of indole, androstenone, testosterone, estradiol and estrone sulphate [See Additional files **1**]  Summary of LogLikelihood test scores (LRT values) for all SNPs and compounds examined in Landrace. SNPs are presented with their IDs (rs# or 60 K ID), position on Sscrofa10.2, functional classes and their effect, amino acid change, SIFT prediction and LRT scores for skatole, indole, androstenone in fat and plasma, testosterone, estradiol and estrone sulphate. (XLSX 18 kb)
Genes (13): ADCY4 CARMIL3 CPNE6 CTSG DCAF11 DHRS4 GMPR2 NFATC4 NOVA1 RABGGTA RIPK3 STXBP6 TGM1

Column: 12863_2017_549_MOESM3_ESM.xlsx-Ark1-Associated_Gene_Name
Caption: additional file show the complete list of genes in the region [see Additional file **3**]  All genes in the 5.8 Mb SSC7 QTL region (74.7–80.5 Mb, build 10.2) according to Ensembl. (XLSX 23 kb)
Genes (32): ADCY4 CARMIL3 CBLN3 CIDEB CPNE6 DCAF11 DHRS1 EMC9 FITM1 GMPR2 GZMB IPO4 IRF9 KHNYN LTB4R LTB4R2 NEDD8 NFATC4 NOP9 NOVA1 NRL PCK2 PSME1 PSME2 RABGGTA REC8 RIPK3 SDR39U1 STXBP6 TGM1 TINF2 TSSK4
